Paper: PMC10978876
Gene lists read by software from the paper's tables and supplementary files (Rummagene). Names were converted to human gene symbols, whatever the organism studied; row order is not kept.

Column: 41423_2024_1133_MOESM1_ESM.pdf-0-Unnamed_1
Genes (6): C2, C3, C4A, C5, C6, C7

Column: 41423_2024_1133_MOESM2_ESM.xlsx-Sheet1-Supplementary_table_1_Genes_of_IFN-I_and_IFN-γ_signaling_enriched_in_helped_cDC1_related_to_Figure_1_and_Supplementary_Figure_5
Genes (25): B2M, BST2, CXCL10, CXCL11, CXCL9, GBP2, HLA-A, HLA-B, HLA-C, HLA-E, HLA-F, IFI35, IRF1, IRF2, IRF7, IRF8, ISG20, PSMA2, PSMB8, PSMB9, PTPN1, SOCS1, SOCS3, STAT1, UBB

Column: 41423_2024_1133_MOESM2_ESM.xlsx-Sheet1-Unnamed_2
Genes (25): B2M, CXCL10, CXCL11, CXCL9, GBP1, GBP2, GBP4, GBP5, HLA-A, HLA-B, HLA-C, HLA-E, HLA-F, ICAM1, IFNGR2, IRF1, IRF2, IRF7, IRF8, MT2A, PML, PTPN1, SOCS1, SOCS3, STAT1

Column: 41423_2024_1133_MOESM3_ESM.xlsx-pathway_annotations-Unnamed_2
Genes (27): ADORA2A, CD27, CD274, CD276, CD28, CD40, CD40LG, CD69, CD70, CD80, CD86, CTLA4, HAVCR2, HLA-DQA1, ICOS, ICOSLG, LAG3, PDCD1, PDCD1LG2, TIGIT, TNFRSF18, TNFRSF4, TNFRSF9, TNFSF18, TNFSF4, TNFSF9, VSIR

Column: 41423_2024_1133_MOESM3_ESM.xlsx-pathway_annotations-Unnamed_4
Genes (74): ACKR2, ACKR3, ACKR4, ARRB2, CCL1, CCL11, CCL13, CCL14, CCL15, CCL16, CCL17, CCL18, CCL19, CCL2, CCL20, CCL21, CCL22, CCL23, CCL24, CCL25, CCL26, CCL27, CCL28, CCL3, CCL4, CCL5, CCL7, CCL8, CCR1, CCR10, CCR2, CCR3, CCR4, CCR5, CCR6, CCR7, CCR8, CCR9, CCRL2, CRK, CX3CL1, CX3CR1, CXCL1, CXCL10, CXCL11, CXCL12, CXCL13, CXCL14, CXCL16, CXCL2, CXCL3, CXCL5, CXCL6, CXCL8, CXCL9, CXCR1, CXCR2, CXCR3, CXCR4, CXCR5, CXCR6, FGR, HCK, ITK, NCF1, PAK1, PIK3CG, PIK3R5, PIK3R6, PRKCD, PTK2B, PXN, WAS, XCR1

Column: 41423_2024_1133_MOESM3_ESM.xlsx-pathway_annotations-Unnamed_6
Genes (33): ATG7, CBLB, CD36, CTSL, CTSS, DTX3L, FBXO6, HERC5, HLA-A, HLA-B, HLA-C, HLA-E, MRC1, NCF1, NCF2, NCF4, PSMB10, PSMB8, PSMB9, RBCK1, RNF114, SOCS1, SOCS3, TAP1, TAP2, THOP1, TLR1, TLR2, TLR6, TRIM21, UBE2L6, UBE2N, VAMP3

Column: 41423_2024_1133_MOESM3_ESM.xlsx-pathway_annotations-Unnamed_8
Genes (16): AP1G1, AP1M1, AP1S2, CTSA, CTSL, CTSS, HLA-DMA, HLA-DMB, HLA-DOB, HLA-DPA1, HLA-DPB1, HLA-DQA1, HLA-DQB1, HLA-DRA, LAG3, RAB7A

Column: 41423_2024_1133_MOESM3_ESM.xlsx-pathway_annotations-Unnamed_10
Genes (19): BCL6, GATA3, HLX, IFNG, IFNGR2, IL12A, IL12B, IL12RB1, IL12RB2, IL2, JAK1, JAK2, NFKB1, RBPJ, RELA, STAT1, STAT4, TBX21, TYK2

Column: 41423_2024_1133_MOESM4_ESM.xlsx-Sheet1-Supplementary_table_3_Genes_of_IFN-I_signaling_enriched_in_tumor-infiltrating_effector-_memory_CD4_T-cells_relate_to_Figure_7-8
Genes (24): ADAR, CGAS, IFI44, IFI44L, IFI6, IFIH1, IFIT1, IFIT3, IFITM1, IFITM3, IFNAR2, IRF3, IRF7, IRF9, ISG15, ISG20, LY6E, MX1, OAS3, RIGI, STAT1, STING1, TBK1, TLR3

Column: 41423_2024_1133_MOESM6_ESM.xlsx-Tht_signature-Supplementary_table_5_1_T_helper_tumor-specific_cell_signature_Cohen_et_al_Nat_Cancer_2022_related_to_Figure_8
Genes (40): ALOX5AP, BHLHE40, BTLA, CCDC50, CCL18, CCL3, CCL4, CCL5, CD200, CD7, CD74, CTLA4, CTSD, CXCL13, CXCR6, DAP, EPAS1, GZMB, HAVCR2, IFNG, IGFL2, IL21, ITGAE, LAG3, MAF, MKI67, MTHFD2, MZB1, NFATC1, NMB, NR3C1, PDCD1, PTPN13, RAN, SIRPG, SLA, SRGN, TBC1D4, TIGIT, ZBED2

Column: 41423_2024_1133_MOESM6_ESM.xlsx-T-cell_signature_from_CE9-Supplementary_table_5_2_CD4_T-cell_signatures_in_carcicoma_ecotype_9_Luca_et_al_Cell_2022_related_to_Figure_8
Genes (226): ACP5, ACTB, ADGRG1, ADRM1, ANKRD10, ANXA11, APOBEC3C, ARF4, ARHGDIB, ARL6IP5, ARPP19, ATOX1, B2M, BATF, BSG, BST2, BTG3, C3AR1, CACYBP, CALM3, CARD16, CASP1, CCDC12, CCM2, CCND2, CD2, CD27, CD3D, CD7, CD74, CD79B, CD96, CDC37, CFLAR, CHMP2A, CISD2, CLIC1, CLTB, COMMD3, CORO1B, COX17, COX5A, CRADD, CREB3L2, CTLA4, CTSA, CTSC, CXCR6, CYRIB, DERL1, DNPH1, DOK2, DUSP10, DUSP16, DUSP4, DYNC1I2, DYNLRB1, EFHD2, ENO1, ENTPD1, EPSTI1, FAS, FBXW11, FKBP1A, GALM, GAPDH, GATA3, GBP2, GBP5, GCNT1, GEM, GFI1, GLRX, GNA15, GRINA, GTF2B, HAVCR2, HERPUD1, HPGD, HS3ST3B1, HSD17B10, HSPA1A, HTATIP2, IFI27L2, IFI44, IFI6, IL12RB1, IL1R2, IL21R, IL2RA, IL2RB, IL2RG, IL32, IQGAP1, ISG15, ITGAE, ITGB1, KDELR1, KLF6, LAIR2, LAMTOR5, LAPTM4A, LASP1, LAYN, LMAN2, LYST, MAF, MAGEH1, MRPS6, NAMPT, NDFIP2, NDUFC1, NDUFS6, NDUFV2, NEDD9, NEIL2, NIPAL2, NOP10, OAS1, PARK7, PCED1B, PCTP, PDIA6, PFDN6, PGAM1, PHLDA1, PHPT1, PHTF2, PIM2, PKM, PMAIP1, PMVK, POMP, POP4, PRDM1, PRDX5, PRF1, PRKAR1A, PSMA1, PSMA4, PSMA7, PSMB1, PSMB10, PSMB3, PSMC2, PSMD11, PSMD14, PSME2, PTTG1, RAB27A, RAB7A, RAD23B, RALY, RGS1, RHBDD2, RHOA, RHOC, RNH1, RPS27L, RTKN2, S100A4, SAT1, SCAND1, SDF4, SEC11C, SERINC1, SERPINB9, SH2D2A, SH3KBP1, SIT1, SLA, SLAMF1, SLC11A1, SLC38A2, SLC39A1, SMS, SNX9, SOD1, SOX4, SPATS2L, SPCS1, ST13, STAM, STARD7, STAT1, STK17B, SUB1, SUMO2, SURF4, SYNGR2, SYT11, TANK, TAP1, TBC1D4, TENT5C, THADA, TMED9, TMEM50A, TNFRSF18, TNFRSF1B, TNFRSF25, TNFRSF4, TNFRSF8, TNFRSF9, TNFSF13B, TNIP1, TNIP3, TOX2, TPI1, TPM4, TRAF3, TRIB1, TRIM16, TSPAN14, TXN, TYMP, UBC, UBE2L6, UBL5, UCP2, UQCR10, UTS2, VDAC1, WDR83OS, ZBTB32, ZC3H7A

Column: 41423_2024_1133_MOESM6_ESM.xlsx-Tumor-reactive_T-cell-Supplementary_table_5_3_Tumor-reactive_T-cell_signature_Lowery_et_al_Science_2022_Related_to_Figure_8
Genes (32): ADGRG1, ANXA1, ATP10D, CCDC50, CD52, CTSW, CXCL13, CXCR6, EMP3, ENTPD1, ETV7, GNG4, GZMB, HMOX1, HTRA1, IFNG, IL7R, KIR2DL4, KLF2, KLF6, LAYN, LGALS1, LRRN3, PDCD1, RPS16, RPS9, S100A10, S1PR1, SELL, TCF7, TOX, TSHZ2

Column: 41423_2024_1133_MOESM8_ESM.xlsx-CD4__C0-Supplementary_table_7_top100_up-DEGs_of_tumor-infiltrating_T-cells_identified_in_OPSCC_cohort_Lei_et_al_related_to_Figure_8
Genes (99): ADAM8, ADGRE5, AHNAK, ANXA1, ANXA2, ARL4A, ATF3, BCL3, BHLHE40, BIRC3, C12orf75, CAPG, CCL20, CCL5, CCR6, CD83, CDC14A, CDKN1A, CREM, CRIP1, CSRNP1, CTSW, CXCR3, DDIT4, DUSP2, EMP3, EZR, FAM177A1, FKBP11, FLNA, FOSB, FOSL2, GADD45B, GATA3, GLIPR2, GZMA, GZMK, HOPX, IER5, IL4I1, IL7R, IRF1, ITGB1, JUND, KDM6B, KDSR, KLF10, KLF2, KLRG1, LGALS1, LGALS3, LMNA, LYAR, MATK, MCL1, MYADM, NFKBIA, NIBAN1, NINJ1, NKG7, NR4A1, NR4A2, PDE4B, PDE4D, PER1, PERP, PHLDA1, PIM1, PIM3, PLAUR, PLK3, PLP2, PPP1R15B, PTGER4, RARA, RGCC, RGS16, RORA, RUNX3, S100A10, S100A11, S100A4, S100A6, S1PR1, SAMSN1, SERTAD1, SLC7A5, SMAD7, TAGLN2, TGFB1, TIMP1, TNFAIP3, TNFSF13B, TOB1, TUBB2A, TUBB4B, VIM, ZC3H12A, ZFP36

Column: 41423_2024_1133_MOESM8_ESM.xlsx-CD4__C1-Supplementary_table_7_top100_up-DEGs_of_tumor-infiltrating_T-cells_identified_in_OPSCC_cohort_Lei_et_al_related_to_Figure_8
Genes (90): AAK1, ADTRP, ANXA2R, AQP3, ATP5F1E, ATP5ME, BEX2, BEX3, BNIP3, C1QBP, C1orf162, CD27, CD320, CD48, CDC25B, CHMP7, COX7C, DPM3, EEF1B2, EEF1G, EIF1AY, EMP3, FCMR, FHIT, FLT3LG, GIMAP1, GIMAP4, GIMAP7, GRAP, GSTM1, H1-3, H1-4, H4C3, HSPA1A, ICAM2, IFITM3, KDM5D, KLF2, LDHB, LDLRAP1, LEF1, LIME1, LPAR6, LTB, LUC7L3, MAL, MPHOSPH8, MTERF4, MTRFR, NDUFA3, NDUFB1, NME2, NOP53, NOSIP, NPC2, PDLIM2, PLAC8, PLSCR3, RASGRP2, RGL4, RIC3, RIPOR2, RNF144A, RSL1D1, SAMHD1, SEC62, SELL, SELPLG, SHISAL2A, SIT1, SLC25A6, SMDT1, SRSF1, THEM4, THOC3, TLE5, TMA7, TMEM204, TMEM63A, TMSB10, TNFRSF14, TOMM7, TRABD2A, TRAF3IP3, TSHZ2, TXK, TXNIP, UTY, ZNF302, ZRANB2

Column: 41423_2024_1133_MOESM8_ESM.xlsx-CD4__C2-Supplementary_table_7_top100_up-DEGs_of_tumor-infiltrating_T-cells_identified_in_OPSCC_cohort_Lei_et_al_related_to_Figure_8
Genes (96): ALG13, ANK3, ANKRD44, AP3M2, APBA2, APP, AREG, ARHGAP5, ARRDC3, ATM, BCLAF1, BIRC2, BTG2, CCNL1, CD28, CEP68, CMTM8, COQ7, CXCR5, CYCS, DDX3Y, DNAAF2, EGR1, ENOSF1, EPM2AIP1, FAAH2, FCMR, FLOT1, FOSB, FYB1, FYN, GLIPR1, GPCPD1, GPR183, GPRIN3, HSBP1L1, ICOS, IDI1, IDS, IKZF3, IL6R, IL6ST, INPP4B, IPCEF1, JMJD1C, KLF6, KLF9, LPAR6, LY9, MAML2, MAN2A1, MBNL1, MBP, METTL8, NABP1, NEU1, NFATC1, NPIPB4, P4HTM, PASK, PDE7A, PTP4A1, RANBP2, RASGEF1B, RESF1, RGL4, RHOB, RIC3, RNF144A, RRP12, SBDS, SCML1, SCML4, SELENOM, SERINC5, SF1, SFI1, SLC16A7, SOCS3, SPART, SPINT2, SRSF7, SSH2, TARS3, TCF7, TGFBR2, THAP7, TLK1, TMC8, TP53INP1, TRAT1, TSPYL1, USP36, YPEL5, ZNF10, ZNF831

Column: 41423_2024_1133_MOESM8_ESM.xlsx-CD4__C3-Supplementary_table_7_top100_up-DEGs_of_tumor-infiltrating_T-cells_identified_in_OPSCC_cohort_Lei_et_al_related_to_Figure_8
Genes (94): ACTN1, ASB2, ASCL2, BBLN, BTLA, CARHSP1, CAV1, CD200, CD79A, CEBPA, CHGB, CHI3L2, CORO1B, COTL1, CPM, CTLA4, CXCL13, CXCR5, CXXC5, DUSP6, ELAPOR1, FABP5, FAM110A, FBLN7, FKBP5, FZD3, GFOD1, GK, GNG4, H2AZ1, ICA1, ID3, IGFBP4, IKZF3, IL21, IL6R, IL6ST, IRAG2, ITM2A, KSR2, LAT, LGMN, LHFPL6, LIMS1, LIMS2, MAF, MAGEH1, MAP3K8, MAPKAPK3, MSI2, MYL6B, NAB1, NFATC1, NUCB2, PASK, PDCD1, PIP4P2, PON2, POU2AF1, PPP1CC, PTPN11, PTPN13, PTPN14, PVALB, RAB27A, RNF19A, RTP5, SARDH, SCGB3A1, SH2D1A, SIRPG, SLC25A46, SLC7A10, SLC9A9, SMAD1, SMCO4, SREBF2, ST8SIA1, STX11, TBC1D4, TCF7, THADA, TIAM1, TIGIT, TOX, TOX2, TPP1, TRIB1, TRIB2, TRPS1, UBE2E3, VOPP1, XXYLT1, ZBTB10

Column: 41423_2024_1133_MOESM8_ESM.xlsx-CD4__C4-Supplementary_table_7_top100_up-DEGs_of_tumor-infiltrating_T-cells_identified_in_OPSCC_cohort_Lei_et_al_related_to_Figure_8
Genes (92): ACP5, ADAM19, AHR, ALOX5AP, ANXA5, APOBEC3G, BATF, BHLHE40, CAPG, CCDC50, CCL4, CD200, CD82, CHN1, CPM, CST7, CTLA4, CTSC, CTSH, CXCL13, CXCR3, CXCR6, DNPH1, DUSP4, DYNLL1, EBI3, ENTPD1, EPSTI1, ETV7, F5, FABP5, FURIN, GALM, GBP5, GEM, GNA15, GNLY, GPR25, GZMA, GZMB, HLA-DPA1, HLA-DPB1, HLA-DQA1, HLA-DRA, HLA-DRB1, HLA-DRB5, ID2, IFI44L, IFI6, IFNG, IL21, ISG15, ITPR1, LAG3, LAIR2, LGALS3, LGALS9, LY6E, MAP1LC3A, MX1, NCF4, NEDD9, NIBAN1, NINJ2, NMB, OAS1, OASL, PGM2L1, PHLDA1, PKM, PLIN2, PMAIP1, PRDM1, PTMS, PTTG1, RBPJ, RGS1, RGS2, RHOC, SH2D2A, SLC1A4, SNX9, SOX4, SYT11, TIGIT, TNFRSF18, TNFRSF4, TPI1, TRIB1, TYMP, VDR, ZEB2

Column: 41423_2024_1133_MOESM8_ESM.xlsx-CD4__C5-Supplementary_table_7_top100_up-DEGs_of_tumor-infiltrating_T-cells_identified_in_OPSCC_cohort_Lei_et_al_related_to_Figure_8
Genes (93): ABLIM1, ACTN1, AIF1, AP3M2, APBA2, APBB1, AREG, ARMH1, ARRDC2, ATM, ATP8A1, BCL2, BIRC2, BTAF1, CCR7, CD248, CD55, CD7, CRTAM, CRTC3, CTSW, DOCK10, EIF4B, ERAP2, FBL, FOXN3, FOXP1, GPR132, GPR18, IL6ST, ITGA6, ITK, ITPKB, ITPRIP, KLF2, KLF3, LDLRAP1, LEF1, LEPROTL1, LITAF, LMBR1, LYPD3, MAML2, MSL3, NAA16, NDFIP1, NELL2, NOSIP, NR4A2, NUCB2, PDE3B, PDK1, PECAM1, PHLDB3, PIK3R1, PLAC8, PRMT2, PRMT9, RASA2, RASGEF1B, RIN3, RIPOR2, RNF138, S100B, S1PR1, SATB1, SC5D, SCML1, SELL, SMCHD1, SMPD1, SNN, SNRK, SNX9, SPTBN1, SSH2, ST3GAL1, STAT3, STAT4, SYTL3, TAF4B, TCF7, TGFBR2, TMEM131L, TMEM243, TMIGD2, TRABD2A, TSPAN32, TXK, VPS37B, YBX3, ZNF10, ZNF331

Column: 41423_2024_1133_MOESM8_ESM.xlsx-CD4__C6-Supplementary_table_7_top100_up-DEGs_of_tumor-infiltrating_T-cells_identified_in_OPSCC_cohort_Lei_et_al_related_to_Figure_8
Genes (97): ANXA2, ANXA5, AQP3, BST2, C12orf75, CAPG, CAPN2, CARD16, CASP1, CCDC107, CHMP5, CMPK2, CTSH, CTSL, DDX60, DRAP1, EIF2AK2, EMP3, EPSTI1, FLT3LG, GBP1, GBP4, GIMAP1, GIMAP4, GIMAP7, GLIPR2, HERC5, HSPA1A, HSPA1B, IFI35, IFI44, IFI44L, IFI6, IFIT1, IFIT2, IFIT3, IFITM2, IFITM3, IL4I1, IRF7, ISG15, ISG20, ITGB7, KDSR, LAMP3, LAP3, LGALS1, LGALS3, LGALS9, LMO4, LY6E, LYSMD2, MT2A, MX1, MX2, MYD88, MYL12A, MYL12B, NUB1, OAS1, OAS2, OAS3, OASL, OCIAD2, PARP10, PARP9, PDCD5, PERP, PHF11, PLP2, PLSCR1, PSME2, RIGI, RORC, RSAD2, S100A10, S100A11, S100A4, S100A6, SAMD9, SAMD9L, SHFL, SP100, STAT1, STING1, TIMP1, TNF, TNFSF10, TNFSF13B, TRIM22, TXNIP, TYMP, UBE2L6, USP18, VAMP8, XAF1, ZBP1

Column: 41423_2024_1133_MOESM8_ESM.xlsx-CD4__C7-Supplementary_table_7_top100_up-DEGs_of_tumor-infiltrating_T-cells_identified_in_OPSCC_cohort_Lei_et_al_related_to_Figure_8
Genes (96): ANXA1, ANXA2, ARHGAP15, ARRB2, BIN1, C12orf75, C1orf162, CAPG, CAPN2, CD55, CD63, CDC25B, CHST12, CISH, CPNE2, CRIP2, CSGALNACT1, CST7, CTSW, DDX3Y, DOK2, DPH5, DUSP23, EEF1G, EMP3, ERN1, FASTKD4, FLNA, FXYD7, GABARAPL1, GALT, GATA3, GDPD5, GIMAP6, GPR155, GPR171, HLA-DPB1, HLA-DQB1, HOPX, HYI, IL10RA, ITGB1, KLF2, KLRG1, KLRK1, KRT1, LEF1, LGALS1, LIME1, MAL, MATK, MYC, MYDGF, MYO1G, NELL2, NKG7, NOSIP, OSM, P2RY8, PCSK1N, PI16, PLP2, PPP1R9B, PRKCB, PTGDR2, PTGER2, PTPRCAP, RAB29, RABAC1, RASGRP2, RCAN3, RCBTB2, RGS19, RIPOR2, RUNX2, S100A10, S1PR1, SAMD3, SEC61A1, SEC61B, SELL, SORL1, SPN, THEM4, TIMP1, TLE4, TLE5, TNFSF10, TOB1, TSPAN32, TXNIP, UBXN11, USP46, XBP1, YBX3, ZBTB7A

Column: 41423_2024_1133_MOESM8_ESM.xlsx-CD8__C0-Supplementary_table_7_top100_up-DEGs_of_tumor-infiltrating_T-cells_identified_in_OPSCC_cohort_Lei_et_al_related_to_Figure_8
Genes (99): AHNAK, AOAH, APMAP, AUTS2, BTN3A1, BTN3A2, C1orf21, CCL3L1, CCL4, CCL4L2, CD27, CD28, CD44, CD81, CEMIP2, CHI3L2, CLDND1, CLEC2B, CMC1, CRTAM, CST7, CXCR4, CXCR5, DDX3Y, DNAJB1, DUSP2, DUSP4, ENC1, EOMES, F2R, FBXO32, FHIP2A, FYN, GGA2, GPR183, GZMA, GZMK, GZMM, HEXIM1, HNRNPLL, IFNGR1, IFRD1, INPP4B, ITM2A, ITM2C, JMJD6, KLRG1, LPCAT1, LYST, MLLT3, MS4A1, MYADM, NAA50, NELFCD, NFATC2, NKG7, NR4A2, PIK3R1, PITPNC1, PLCG2, PLEK, PLXDC1, PPP1R16B, PTPRC, RASGRP1, RGCC, RNF19A, SAMD3, SELENOM, SERTAD1, SERTAD3, SH2D1A, SLC7A5, SLF1, SMAD7, SMARCD3, SRGN, SRRT, STT3B, STX11, SYNE1, TAGAP, TBCD, TBX21, TC2N, TLE3, TNFSF9, TP53I11, TRAT1, TUBA4A, UBL3, USP36, XCL2, YBX3, YPEL5, ZDHHC7, ZEB2, ZFYVE28, ZNF331

Column: 41423_2024_1133_MOESM8_ESM.xlsx-CD8__C1-Supplementary_table_7_top100_up-DEGs_of_tumor-infiltrating_T-cells_identified_in_OPSCC_cohort_Lei_et_al_related_to_Figure_8
Genes (98): ANTXR2, ANXA1, AQP3, AREG, ARHGAP15, ARL4A, ATP2B1, BACH2, BHLHE40, BIRC3, C1orf162, C20orf204, CD226, CD55, CD7, CDC14A, CDKN1A, CHD7, CMTM8, CSRNP1, CTSA, CYB561, DUSP1, FKBP11, FLT3LG, FOS, FTH1, FXYD5, FXYD7, GADD45B, GATA3, GNLY, HOPX, ICAM2, IL7R, KLF10, KLF2, KLRB1, KLRC1, KLRD1, LEF1, LMNA, LSR, LTB, MAL, MATK, MID1IP1, MYADM, MYC, NBL1, NCF1, NCR3, NELL2, NFKB1, NFKBIA, NFKBIZ, NINJ1, NOSIP, NR4A1, NSG1, PER1, PFKFB3, PHLDA1, PLAC8, PPP1R15A, PRNP, PTGER2, PTGER4, RARA, RASGRP2, RGCC, RGS16, RGS2, RORA, S100A10, S100A11, S100A4, S100A6, SATB1, SERINC5, SPINT2, SPOCK2, STING1, TAGLN2, THEM4, TIMP1, TMEM123, TMEM14C, TNFAIP3, TNFRSF25, TNFSF13B, TOB1, TSC22D3, XBP1, XCL1, ZFP36, ZFP36L2, ZNF683

Column: 41423_2024_1133_MOESM8_ESM.xlsx-CD8__C2-Supplementary_table_7_top100_up-DEGs_of_tumor-infiltrating_T-cells_identified_in_OPSCC_cohort_Lei_et_al_related_to_Figure_8
Genes (97): ANXA5, APOBEC3H, ARPC4, ATP5MF, BST2, CARD16, CASP1, CD38, CHMP5, CMPK2, EIF2AK2, EPSTI1, FGFBP2, GBP1, GIMAP1, GIMAP4, GIMAP7, GYG1, GZMB, GZMH, HELZ2, HERC5, HLA-DPA1, HLA-DPB1, HLA-DQA1, HLA-DQB2, HLA-DRA, HLA-DRB1, HSH2D, IFI16, IFI27, IFI35, IFI44, IFI44L, IFI6, IFIH1, IFIT1, IFIT2, IFIT3, IFIT5, IFNG, IL9R, IRF7, ISG15, ISG20, ITGB1, LAG3, LAMP3, LAP3, LGALS1, LGALS3, LGALS9, LY6E, MT1E, MT2A, MX1, MX2, MYD88, NDUFA13, NDUFB8, NICOL1, NMI, NUB1, OAS1, OAS2, OAS3, OASL, PARP10, PARP9, PHF11, PLSCR1, PMAIP1, PMF1, PPM1K, PPP1R14B, PSMB9, PVRIG, RBX1, RSAD2, RTP4, SACK1D, SAMD9, SAMD9L, SEM1, SHFL, SP100, SP110, STAT1, STAT2, TANK, TNFSF10, TRIM22, TYMP, UBE2L6, USP18, XAF1, ZBP1

Column: 41423_2024_1133_MOESM8_ESM.xlsx-CD8__C3-Supplementary_table_7_top100_up-DEGs_of_tumor-infiltrating_T-cells_identified_in_OPSCC_cohort_Lei_et_al_related_to_Figure_8
Genes (91): ACP5, ADGRG1, AHR, AKAP5, ALOX5AP, ANKRD28, ANXA5, ARL3, ATP8B4, BATF, CAPG, CCL20, CCL3, CD151, CD226, CD63, CD7, CSF1, CTLA4, CTSH, CXCL13, CXCR6, DAPK2, DBN1, DUSP4, ENTPD1, FCGR3A, GALNT2, GBP5, GEM, GNLY, GOLIM4, GPR25, GZMB, GZMH, HAVCR2, HLA-DMA, HLA-DQA1, HLA-DQA2, HLA-DQB1, HLA-DRA, HLA-DRB1, HLA-DRB5, HOPX, ID2, IFNG, IGFLR1, INPP5F, ITGAE, ITGB1, IVNS1ABP, JAML, KIR2DL4, KLRB1, KLRC1, KLRC2, KLRD1, KRT86, LAG3, LAYN, LDLRAD4, LGALS3, LRRN3, MAST4, MPST, MYO7A, NDFIP2, PDCD1, PHLDA1, PLPP1, PRDM1, PRF1, PTMS, RBPJ, RGS1, RGS2, RIN3, S100A4, SAMSN1, SIRPG, SNX9, SRGAP3, TIGIT, TMIGD2, TNFRSF18, TNFRSF9, TPI1, TYMP, TYROBP, VCAM1, ZNF683

Column: 41423_2024_1133_MOESM8_ESM.xlsx-CD8__C4-Supplementary_table_7_top100_up-DEGs_of_tumor-infiltrating_T-cells_identified_in_OPSCC_cohort_Lei_et_al_related_to_Figure_8
Genes (93): AIP, AOAH, APOBEC3G, ATP6V0E2, BAG3, BET1, C14orf119, C1QBP, CCDC32, CDC42EP3, CHI3L2, CHMP2A, CHORDC1, CISH, CLTA, COPE, CORO1B, CPNE7, CSTB, CXCR3, DCLRE1C, DENND2D, DIDO1, DKK3, DNAJB1, DNAJB4, EIF4EBP1, EOMES, ERAL1, FADD, GADD45GIP1, GDI2, GIMAP1, GIMAP2, GIMAP4, GIMAP5, GIMAP6, GIMAP7, GNAI3, GZMA, GZMK, HMGA1, HSPA1A, HSPA1B, HSPA6, HSPE1, HSPH1, IFITM3, ING4, ITM2C, JPT1, KDSR, KLRG1, LIMS1, LSM10, MAD1L1, MAGED2, MT1F, NCF1, NDUFAF2, PA2G4, PHB1, PIGF, PLAAT4, PLEKHF1, PLXDC1, POP5, PPCS, PPP1R14B, PRKCZ, PSMA5, PSMA7, PSMD4, PSMF1, PTPRCAP, PYHIN1, RNF187, SELENOW, SIT1, SMARCD3, SMG9, SNX20, TFB1M, TP53RK, TRIR, TRPV2, TUBB, TXNIP, UBE2L6, VAMP8, YBEY, YWHAH, ZNF75A

Column: 41423_2024_1133_MOESM8_ESM.xlsx-CD8__C5-Supplementary_table_7_top100_up-DEGs_of_tumor-infiltrating_T-cells_identified_in_OPSCC_cohort_Lei_et_al_related_to_Figure_8
Genes (92): AREG, ARID5A, BCL3, BIRC3, C1orf162, CAPG, CCR7, CD7, CDC14A, CDKN1A, CLU, CMTM8, COA1, CREM, CTSA, CTSW, CYTIP, DDIT4, DRC9, DUSP2, DUSP5, EZR, FAM177A1, FLOT1, FLT3LG, FOSL2, FXYD7, GCSAM, GLUL, GNLY, GPR35, GPR65, GYG1, H1-2, H2AC25, H2AC6, HOPX, IFITM2, IFITM3, IL7R, IRF2BP2, KDM6B, KIR3DL1, LMNA, MAFF, MATK, MYC, NAMPT, NCR3, NFKBIZ, NINJ1, NOSIP, NPDC1, NR4A1, PBX4, PFKFB3, PHLDA1, PIM1, PIM3, PPP1R2C, PRDX2, PRNP, PTMS, PTP4A1, RARA, RBKS, REL, RELB, RGCC, RHOH, RORA, S100A10, S100A11, S100A4, SATB1, SERPINB9, SLC2A3, SOCS1, SOCS3, STAG3, TIMP1, TPM4, TRAF1, VPS37B, XBP1, XCL1, ZC3H12A, ZFP36, ZFP36L1, ZFP36L2, ZNF331, ZNF683

Column: 41423_2024_1133_MOESM8_ESM.xlsx-CD8__C6-Supplementary_table_7_top100_up-DEGs_of_tumor-infiltrating_T-cells_identified_in_OPSCC_cohort_Lei_et_al_related_to_Figure_8
Genes (100): ANP32E, ANXA5, ASF1B, ASPM, AURKB, BIRC5, BUB1, CARHSP1, CCL3, CCNA2, CCNB1, CCNB2, CDC20, CDCA3, CDCA5, CDCA8, CDK1, CDKN3, CDT1, CENPA, CENPE, CENPF, CENPK, CENPM, CENPN, CENPU, CENPW, CKAP2L, CKS1B, CKS2, CLSPN, CXCL13, DHFR, DLGAP5, DTYMK, DUT, DYNC2I2, EZH2, FABP5, FBXO5, FEN1, GTSE1, H1-5, H2AX, H2AZ1, H2AZ2, H4C3, HJURP, HLA-DRA, HMGB2, HMGB3, HMGN2, HMMR, JPT1, KIF20B, KIF22, KIF23, KIF2C, KIFC1, KNL1, KPNA2, LMNB1, MAD2L1, MCM5, MCM7, MKI67, MT2A, MXD3, NCAPH, NDC80, NUF2, NUSAP1, PCLAF, PCNA, PHF19, PKMYT1, PLK1, PTTG1, RACGAP1, RAD51AP1, RRM2, SAE1, SMC2, SMC4, SPC25, STMN1, TK1, TMPO, TOP2A, TPX2, TROAP, TUBA1B, TUBA1C, TUBB, TUBB4B, TYMS, UBE2C, UBE2T, UHRF1, ZWINT
